Paper: PMC1140077
Source: Rummagene, which extracts columns of genes from supplementary tables. Genes are given as human symbols even where the study used another organism, and not in the table's order.

Column: gki553.nxml--Loop_c
Caption: all of the CCTGT sequences from the arbitrary dataset and ranked them by population. **Table 7**  Quadruplex sequences containing CCTGT in the first loopCTACTCAAATAGGCAATGAACTA
Genes (5): ACTA1, TBXT, TBX1, PCYT1A, TSHZ1
